Source: Rummagene, which extracts columns of genes from supplementary tables. Genes are given as human symbols even where the study used another organism, and not in the table's order.

Genes (27): KDM4A, CTCF, JUND, NANOG, GTF2F1, E2F6, HDAC6, FOSL1, BCL11A, EZH2, HDAC2, BACH1, CHD7, MAFK, EGR1, CHD1, BRCA1, CTBP2, GABPA, NRF1, ATF3, CEBPB, CHD2, CREB1, MXI1, ATF2, MAX
Column: oncotarget-08-4110-s004.docx-0-H1
Caption: promoters, transcription factor occupancy was low at H3K27me3-only promoters in hESCs (Supplementary Figure S4, **Supplementary Table S6**)

Genes (26): SRF, POU5F1, ZNF274, SIX5, SP1, SIN3A, TAF7, USF2, RXRA, RAD21, TAF1, SUZ12, SIRT6, SP2, USF1, SAP30, TBP, SP4, REST, ZNF143, RBBP5, TEAD4, YY1, RFX5, PHF8, TCF12
Column: oncotarget-08-4110-s004.docx-0-H1_3
Caption: promoters, transcription factor occupancy was low at H3K27me3-only promoters in hESCs (Supplementary Figure S4, **Supplementary Table S6**)

Paper: PMC5354816
